Paper: PMC10869403
Source: Rummagene, which extracts columns of genes from supplementary tables. Genes are given as human symbols even where the study used another organism, and not in the table's order.

Column: 11356_2024_31848_MOESM1_ESM.docx-1-Unnamed_10
Genes (12): C7 C5 C9 PLAC8 C6 C3 C2 C4A TBL1XR1 BBS9 SUPT20H C12orf57

Column: 11356_2024_31848_MOESM1_ESM.docx-2-C8
Genes (11): BBS9 SUPT20H C9 C4A C6 C3 C5 PLAC8 TBL1XR1 C7 C12orf57
